Paper: PMC10577922
Gene lists read by software from the paper's tables and supplementary files (Rummagene). Names were converted to human gene symbols, whatever the organism studied; row order is not kept.

Column: 13148_2023_Article_1581.nxml--Gene_annotation
Caption: (DMRs) in cord blood were identified using comb-p with a Šidák multiple testing correction [**3**]  Differentially methylated regions (DMRs) associated with maternal adverse childhood experiences (ACEs)VWA7POU6F2–WFDC1GTF2IRD1TP53INP1LOXL1,LOXL1-AS1STX18-AS1HOXA3CACNA1CBLCAPHSPB9, KAT2ASLC35F3LINC01623TNXBCCKBRMRGPRFPLA2G4DKATNAL2, TCEB3BSTX18, STX18-AS1SNHG32, SNORD52B4GALNT4KCNA6B3GALT4PNPOLGI4CFAP161LOC100130522C19orf33, YIF1BC19orf76, PRMT1HLA-DPB1HOXA4IGF2BP1SLC17A9
Genes (23): B3GALT4, B4GALNT4, BLCAP, CACNA1C, CCKBR, CFAP161, GTF2IRD1, HLA-DPB1, HOXA3, HOXA4, IGF2BP1, KCNA6, LGI4, MRGPRF, PLA2G4D, PNPO, POU6F2, SLC17A9, SLC35F3, TNXB, TP53INP1, VWA7, WFDC1

Column: 13148_2023_1581_MOESM2_ESM.xlsx-Table_S1-Unnamed_3
Caption: and DNAm measured in blood collected from infants at age 3 months (N = 9**2**)  Additional file 2: Table S1. Lookup of Moore et al. results including top CpG located in each correlated methylated region (p < 0.005) and individual CpGs (p < 0.0005), and EWAS results from the current study. Table S2. Lookup of Kotsakis Ruehlmann et al. results including CpGs associated with prenatal cumulative stress or individual stress domains in PACE (p value < 2.4 × 10−7), and EWAS results from the current study
Genes (130): ABHD5, ACSF2, ACSL1, ADO, ADRA2C, ALAD, ATP6V0D1, BAHCC1, BMP2, BMPER, CA3, CABLES2, CAPN15, CARS2, CDKAL1, CHST10, CLEC9A, CLK4, CMIP, COG7, COL5A1, CYB5R3, CYTH3, DEFB1, DEGS2, DIS3L2, DLGAP2, DNAH7, DOCK7, DPYSL4, DRC7, EBPL, EHD4, EIF4E2, FAM135B, FAM53B, FBXL18, FGF3, FGR, FOXA3, FZD7, GAS2L3, GNMT, GOLGB1, GSX1, HIBADH, HIVEP2, HLA-DOB, HMGN2, HMX2, HMX3, IKBKB, IRS2, KCNJ8, KCNN4, KDM5B, KDSR, KIF1A, KLHDC4, LCP1, MBTPS1, MEGF6, MGMT, MMACHC, MOB3A, MRPS16, MRTFA, MSANTD2, MTCH2, MTSS1, NBEA, NDUFA6, NGEF, NKX1-2, NUDT14, OLFML2A, PAX9, PGP, PI16, PIP4P2, PLA2G12A, PLXNA4, PNKD, PRDM4, PRKCA, PRKCQ, PSMD7, PXDN, RAB21, RAB40B, RAVER1, RBFA, RGS6, RNF146, RPH3AL, RSPO3, S100A2, SAG, SAP25, SCAF1, SERTM1, SFTA2, SIX2, SLC6A13, SLC6A19, SNED1, SPIB, TACR2, TANGO2, TAOK3, TASOR2, TBC1D1, TBCD, TFCP2L1, TNKS2, TNPO1, TREML2, TRIB1, TRIM58, TRIM8, TRMT61B, TRNP1, UBE2N, UBE2U, USP42, VAX2, WDR45B, ZCCHC2, ZFP69, ZNF521
